Source: Rummagene, which extracts columns of genes from supplementary tables. Genes are given as human symbols even where the study used another organism, and not in the table's order.

Genes (8): NBPF1, NBPF10, NBPF12, NBPF14, NBPF8, NBPF9, TP53, TTN
Column: 13046_2025_3554_MOESM1_ESM.xlsx-TABLE_6-All_patients

Genes (6): COL22A1, NBPF12, NBPF14, NBPF9, RYR1, TP53
Column: 13046_2025_3554_MOESM1_ESM.xlsx-TABLE_6-HGSOC

Genes (8): NBPF1, NBPF10, NBPF12, NBPF14, NBPF8, RGPD3, TP53, TTN
Column: 13046_2025_3554_MOESM1_ESM.xlsx-TABLE_6-Non-HGSOC

Genes (5): NBPF1, NBPF10, NBPF12, NBPF14, NBPF9
Column: 13046_2025_3554_MOESM1_ESM.xlsx-TABLE_7-TCGA-OV_GDC

Paper: PMC12661774
